Gene lists read by software from the paper's tables and supplementary files (Rummagene). Names were converted to human gene symbols, whatever the organism studied; row order is not kept.

Genes (592): ABHD17C, ABT1, ACAN, ACKR4, ACSS2, ACTL6A, ACTR2, ACTR3B, ADAM28, ADAT2, ADAT3, ADIPOR2, ADRB2, AGO2, AHNAK, AKAP3, AKNA, ALKAL2, ANAPC16, ANKRD1, ANKZF1, ANLN, ANO10, AP4B1, APOD, APOO, ARAP1, ARF3, ARHGAP15, ARHGAP17, ARHGAP21, ARHGAP36, ARHGAP45, ARL1, ARL6, ARL6IP1, ARMC8, ARPC1B, ARRDC2, ARSG, ATAD1, ATF7, ATF7-NPFF, ATG4C, ATOH8, ATP11A, ATP6AP1, ATP6AP2, ATP6V1E1, ATRN, AUNIP, AZGP1, B3GALNT1, B4GALT6, BABAM2, BAHCC1, BANP, BARD1, BEND6, BEX4, BEX5, BICRA, BMP1, BOK, BPHL, BRD9, BRF1, BSCL2, BTC, C1QTNF2, CA2, CAPN15, CARD9, CARHSP1, CASC3, CASP2, CCDC32, CCPG1, CD226, CD28, CD86, CDC5L, CDK19, CDK5RAP2, CEACAM8, CEP104, CEP152, CEP295NL, CEP43, CEP68, CFAP263, CHD7, CHDH, CHEK2, CHFR, CHRM5, CHRNA7, CHST3, CLASRP, CLCN2, CLCN7, CLDN15, CLIP2, CLK1, CLMN, CMTM2, COA7, COPG1, COPS7A, COPS8, COX7B, CPM, CPQ, CPT1B, CPZ, CSRNP2, CSRP1, CTBP2, CTDSP2, CTDSPL2, CTTN, CUL2, DAZAP1, DCAF4, DDB2, DDX39A, DEK, DIO1, DIP2C, DIXDC1, DLAT, DLD, DLX1, DNAJA2, DNAJB14, DNAJC18, DNAJC24, DNM2, DOCK11, DOT1L, DRC5, DTWD2, DUSP22, DVL2, DYNC2LI1, E2F3, EBF4, EBLN2, EDA2R, EHBP1L1, EHMT1, EIF3M, EIF4E3, ELF1, ELF2, ELMOD3, EML2, ENPP5, ERBIN, ERFE, ERI3, ERICH6B, EVI5L, EXT1, FAM133B, FAM174A, FAM229A, FAM234B, FAM53B, FANCB, FANCE, FASTKD2, FBRSL1, FCHO1, FFAR4, FGD3, FLACC1, FLII, FNDC5, FOXO4, FOXP4, FREM3, FRMD6, GALNT11, GAP43, GAS6, GIPR, GNG3, GNPTAB, GNRH1, GOLGA3, GOLT1B, GOPC, GPC6, GPIHBP1, GPR108, GPR141, GPRASP1, GPRC5B, GPSM1, GTF2A1, HAPLN1, HAPLN2, HAUS5, HBP1, HCLS1, HDAC4, HDGF, HEBP2, HEXD, HIGD1C, HIP1, HMBOX1, HMG20A, HMG20B, HNRNPA2B1, HNRNPF, HNRNPH1, HPN, HTATIP2, ICA1, ICA1L, IKZF2, IL10RA, INPPL1, INSM1, INSR, IP6K3, IRAK2, IRF2, IRF8, ITGA11, ITGB8, ITPKB, IWS1, JAKMIP3, KAT6A, KCNJ11, KCNMB4, KCNV2, KDM4B, KDM6A, KIAA1755, KIAA1958, KIF12, KIF13B, KIF1C, KIF3B, KLF15, KLF8, KLHDC10, KLHL21, KLHL42, KLK5, KMT2C, L2HGDH, LBX2, LCLAT1, LETMD1, LITAF, LLGL2, LNPK, LRCH4, LRP2, LRP4, LRRC1, LRRC69, LRTM2, LUC7L2, LYRM9, LZTS2, MACROH2A2, MAD1L1, MAGEH1, MAP1LC3A, MAP2K2, MAP2K7, MAP4K5, MAPK8, MAVS, MBNL1, MCM4, MCM7, MCPH1, MDH1B, MEAF6, MED13L, MED25, METAP1D, MFN2, MFSD8, MICALL2, MID1IP1, MIPEP, MLKL, MNAT1, MOB1A, MOB3A, MOG, MPST, MRPL15, MRPL33, MS4A14, MS4A6E, MS4A7, MS4A8, MT1E, MT1F, MT1G, MTMR9, MTX3, MXRA8, MYO9B, NACC2, NAP1L5, NBEAL2, NCMAP, NCOR2, NCR3LG1, NDFIP1, NDRG1, NDUFA5, NDUFAF6, NDUFB5, NFASC, NFATC1, NFATC2, NGFR, NKX6-2, NMD3, NMUR2, NPRL3, NRIP2, NRSN2, NSG1, NUDT21, NUP42, OPTC, OR10G4, OR2AG2, OR7A5, OR7C1, ORAI2, OTUD7B, P2RX7, PACRGL, PACS2, PAK1, PAK2, PAK6, PANK3, PARVG, PAX6, PAXX, PCDH1, PCYOX1L, PDE10A, PFKFB4, PFN2, PGAP4, PGPEP1L, PGRMC1, PGS1, PHACTR3, PHF19, PHF21A, PIAS4, PICALM, PIEZO1, PIK3AP1, PIK3CD, PIPOX, PJA2, PLEKHA3, PLEKHA7, PLEKHB1, PLEKHB2, PLIN3, PLOD3, PLPP4, PLXNB1, PNMA3, PNMA8C, POGK, POLD1, POLR2K, PPEF1, PPFIBP2, PPIP5K2, PPP1R2, PPP1R3B, PPP4R2, PPT1, PREX1, PRKAR1A, PRKX, PROC, PRRG1, PSG3, PSMA3, PSMG4, PTP4A2, PTPRC, PUM3, QDPR, R3HCC1, RALGAPA2, RALGDS, RASA3, RASSF2, RAVER1, RBFOX2, RBM19, RELA, RENBP, RESF1, RFTN2, RGCC, RGS17, RGS18, RHBDF2, RIC3, RIN2, RNF121, RNF144A, RNF166, RNF187, RNF216, RNF34, RNMT, RPGRIP1L, RPL15, RPS6KA1, RUNX1, RXRA, SAFB, SASH1, SCAMP2, SCMH1, SCOC, SDCCAG8, SEC22A, SEPTIN8, SERINC1, SEZ6, SF3B1, SGCA, SH2D5, SH2D6, SHKBP1, SHMT1, SIPA1, SIRPB2, SLA, SLC16A14, SLC16A6, SLC22A23, SLC2A5, SLC35B4, SLC38A10, SLC39A11, SLC5A11, SLC6A9, SLC9A9, SMC4, SMG5, SMIM10L2B, SMPD4, SNRK, SNU13, SNX20, SOWAHB, SPATA13, SPCS1, SPN, SPSB1, SPTSSB, SRGAP1, ST6GALNAC3, ST7L, STAG2, STARD3, STON1-GTF2A1L, STPG4, STS, STUM, SUB1, SUN2, SUN3, SUSD5, SWAP70, SYK, SYT11, SYTL2, SYTL4, TANC1, TARBP1, TASL, TASOR, TASP1, TBC1D9, TBL1X, TBX6, TBXAS1, TCEAL7, TCIRG1, TDG, TECTA, TEPSIN, TEX22, TFEB, TFEC, THBS2, THEMIS2, TIMM44, TLDC2, TLE4, TLN1, TLR1, TLR5, TLR7, TLR8, TMC6, TMC8, TMCC2, TMEM132E, TMEM14A, TMEM53, TOB2, TP53I3, TPBGL, TPRN, TRDN, TRIM3, TRIM33, TRIM36, TRIM62, TRIM8, TRNAU1AP, TRRAP, TSC22D3, TSEN15, TSFM, TSPO, TSPYL5, TTC5, TTYH2, TUBA1B, UBE2R2, UBFD1, UBLCP1, UBXN2A, UCKL1, UHRF1, UNKL, USP11, USP47, USP5, UTP25, VAC14, VAPB, VAV1, VEZF1, VEZT, VSIR, WDR64, WHRN, WWC3, XK, XRCC3, XYLB, YWHAZ, ZBED6, ZBTB16, ZC2HC1A, ZC3H11A, ZCCHC24, ZGPAT, ZMYND8, ZNF10, ZNF184, ZNF25, ZNF345, ZNF347, ZNF441, ZNF592, ZNF652, ZNF672, ZNF787, ZNF860, ZRANB3, ZXDC
Column: elife-86333-data1.xlsx-Supplemental_Data_1-Source_data_1_Gene_regulation_within_the_cortical_BA9
Caption: 410 upregulated genes and 269 downregulated genes from 679 expressed genes (Figure 2C and **Source data 1**)  Based on the DESeq, and filtered using IPA, genes that were expressed in all SARS-CoV-2 and AD in cortical BA9 datasets with an absolute expression of 0.0001 or greater and p<0.05 are presented

Genes (284): ABCA10, ABCC12, ACIN1, ACTR3B, ADAMTS2, ADAT3, AEBP1, ALOX15B, ANAPC16, ANKRD34B, APOO, ARAP1, ARHGAP36, ARSG, ASAH2B, ATG4B, ATOH8, AUP1, B3GALNT1, BAG6, BANP, BCLAF3, BLCAP, BMP1, BRF1, BUB1B, CACNA2D4, CAPN2, CAPZB, CARD11, CARHSP1, CASP7, CCDC32, CCPG1, CCSER2, CD200, CDC42EP2, CDK15, CDK2AP1, CHDH, CHEK2, CHST3, CIP2A, CLASRP, CLCN2, CLDN15, CLK1, COLGALT1, COPG2, COPS7A, COX7B, CRYAB, CRYBA1, CSRP1, CTBP2, CTTN, DAZAP1, DDX23, DEK, DGKH, DHODH, DHX57, DIRAS3, DLD, DNAJC5G, DNAL4, DOT1L, DPF2, DRD3, EFHD1, EGFL6, EHMT1, ELF1, ELMOD3, EMP3, EPS8L3, ERCC8, ERI3, FAM133B, FAM53B, FBXO2, FCGR2A, FCHO1, FLII, FREM3, FSCN2, GAD2, GNA13, GNG4, GNRH1, GPR101, GPR39, GPR4, GPRC5B, GSTA4, HCLS1, HDAC4, HDGF, HEXD, HMBOX1, HMG20B, HNRNPA2B1, HP1BP3, HS6ST2, ICA1, IKBKB, IL36R, INSR, IP6K2, IRS2, ITGA11, ITPKB, IWS1, JAKMIP3, JPT1, KCNE4, KLC1, KLF15, KLHDC10, KLHL21, KLHL42, LANCL2, LBX2, LCLAT1, LDAH, LENG8, LYRM9, MAD1L1, MAGED1, MAP3K13, MCMDC2, MEAK7, MEP1A, MEST, METAP1D, MIA, MID1IP1, MOB1A, MS4A14, MS4A6E, MS4A7, MS4A8, MT1E, MT1F, MT1G, MTMR14, NCR3LG1, NDUFA5, NDUFAF6, NKX6-2, NMD3, NRSN2, NTNG1, NUP188, NUP42, OR2AG2, P2RX7, PACS2, PALLD, PARVG, PCDH1, PCID2, PCSK1, PCYOX1L, PENK, PHF19, PIAS4, PID1, PIPOX, PLIN3, PLOD3, PLXNB1, POLD1, POLR2H, PPP1R2, PPP4R3A, PRDM16, PRDX6, PREX1, PRKX, QDPR, RAB29, RAB41, RAB9A, RAF1, RALGAPA2, RANBP3, RASAL3, RBFOX2, RELA, RENBP, RGCC, RGS17, RHOQ, RNF169, RNF216, RNFT2, RPH3A, RPS6KA1, RPTOR, RREB1, RSAD1, RTF1, RUNX1, SAFB, SAFB2, SAP30, SCN7A, SEC22A, SEPTIN8, SEZ6, SH2D6, SHKBP1, SHMT1, SIRPB2, SLC22A23, SLC26A7, SLC2A5, SLC39A11, SLC7A2, SLC8A3, SMG5, SMG9, SMIM1, SMPD4, SNRK, SOWAHB, SPACA6, SPR, SPTSSB, SRGAP1, SST, STARD10, STARD3, STPG4, STS, STUM, SULF2, SUN2, SUN3, SV2C, SWI5, SYNM, SYTL4, TAF1C, TARBP1, TASP1, TBCC, TBX19, TBX6, TDG, TECTA, TGFB3, TLR5, TMC6, TMCC2, TMEM53, TPD52L1, TRIM54, TRIM9, TRPC1, TTC31, TUBB1, TUBB3, UBLCP1, UBXN2A, UCKL1, UHRF1, UNG, UROS, USF2, VEZT, VGF, WWC3, XK, XYLB, ZBTB16, ZBTB7B, ZNF10, ZNF524, ZNF682, ZNF711, ZNF750, ZXDC
Column: elife-86333-data2.xlsx-Supplemental_Data_2-Source_data_2_Gene_regulation_within_the_HF
Caption: upregulated genes and 148 downregulated genes from 359 differentially expressed genes (Figure 2D and **Source data 2**)  Based on the DESeq, and filtered using IPA, genes that were expressed in all SARS-CoV-2 and AD in HF datasets with an absolute expression of 0.0001 or greater and p<0.05 are presented

Paper: PMC10361716
